Paper: PMC3643844
Source: Rummagene, which extracts columns of genes from supplementary tables. Genes are given as human symbols even where the study used another organism, and not in the table's order.

Column: 1754-1611-7-9.nxml--Gene_1
Caption: At day **5**  Primer Sequences used for RT-PCRNESTREX1CXCR4TTRFOXA3HEXCLDNHNF1BGATA6GATA4SOX2
Genes (8): TTR CXCR4 HNF1B GATA4 SOX2 FOXA3 HHEX GATA6
